Source: Rummagene, which extracts columns of genes from supplementary tables. Genes are given as human symbols even where the study used another organism, and not in the table's order.

Genes (63): ACSF2, SMIM10L1, NTAQ1, CSMD3, PPP1R1B, CDH17, ETV6, GDPD4, PRR4, IKZF3, PLPBP, KAT6A, TRPS1, CHCT1, POU5F1B, PTK7, FAM91A1, NEUROD2, ADRB3, CCND1, EIF4EBP1, PCK1, SLC26A7, EBAG9, CLNS1A, SEZ6, APPBP2, ERBB2, ZFPM2, ZNF217, FBXO32, GSDMB, RDH10, RAD54B, ACER3, NSD3, MIEN1, ORMDL3, OXR1, ZNF703, ERP27, ZNF420, SPATA46, STK3, MYEOV, TAS2R50, PNMT, ERLIN2, RNFT1, GRHL2, ADGRA2, SPAG4, NTSR1, ZNF274, PPM1D, LTO1, MCM4, FGF4, STARD3, SAMD12, PGAP3, KDM2A, CHAD
Column: supp_gr.221077.117_Supplemental_Table_S5.xlsx-Supp_Tab_5-Unnamed_1
Caption: Supplemental Material

Paper: PMC5630037
